Paper: PMC13784534
Gene lists read by software from the paper's tables and supplementary files (Rummagene). Names were converted to human gene symbols, whatever the organism studied; row order is not kept.

Column: v1.xml-Table-Gene
Genes (23): ADM BIRC3 CA9 CCL2 DDB2 DSP FOXC2 GADD45G GSC HMOX1 KLF4 KRT14 LDHA MAPK14 MMP2 NANOG OCLN POU5F1 SLC2A1 SOX2 TBP TWIST1 WEE1
